Gene lists read by software from the paper's tables and supplementary files (Rummagene). Names were converted to human gene symbols, whatever the organism studied; row order is not kept.

Genes (69): ACTR3, AHNAK, AMH, ANKH, AREG, ASCC1, ATF3, BRD2, BTG2, CCNL1, CD9, CDHR5, CKM, CTSC, DUT, FNDC3B, FOS, FOSB, FST, GRAMD1B, GSTA1, HBE1, HSD17B1, HSD3B1, HTRA3, IGFBP2, IGFBP5, IL33R, INHA, IRF7, ITPR2, JMJD1C, JPH1, JUN, JUNB, JUND, MSMB, MUSTN1, MYH11, NDUFS4, NRP2, OXT, PCLAF, PIR, PKIB, PLIN2, PMM1, PTGR1, PTPRC, QSOX1, RAB31, RASSF3, RPL18A, RPS16, RUNX2, S100A10, S100A11, SELENOP, SMIM3, SOD1, SYNE2, TIMP1, TM4SF1, TNNI3, TOP2A, TXN, UBE2C, XIRP1, ZBTB20
Column: 40104_2023_941_MOESM2_ESM.xlsx-top20marker-sub-cell_type-gene; 40104_2023_941_MOESM2_ESM.xlsx-top20marker-sub-cell_type-gene_id
Caption: All CLs were presented in the trajectory. CL1 was presented almost in all states. CL**2**  Additional file 2. Top 20 marker genes of GC subtype

Paper: PMC10644470
